Gene lists read by software from the paper's tables and supplementary files (Rummagene). Names were converted to human gene symbols, whatever the organism studied; row order is not kept.

Genes (10): AGT, ATM, CAT, GCA, MPG, PCYT1A, QPCT, TAT, TBX1, TGM2
Column: 68_18048_2.xlsx-Supplemental_Table5-Unnamed_4
Caption: primers contained a nucleotide substitution just upstream of the SNP (M65 to M80 in **Supplemental Table 1**)

Paper: PMC6198901
